Gene lists read by software from the paper's tables and supplementary files (Rummagene). Names were converted to human gene symbols, whatever the organism studied; row order is not kept.

Genes (23): ALKBH7, ATP5F1D, ATP6V0C, CAPN15, CAVIN3, CPTP, EGR1, EMC6, G0S2, H2AX, HMOX1, HSPA1A, HSPA1B, ID1, IER2, JUNB, MIF, MZT2B, PHLDA2, PPDPF, RPS15, SLX9, ZNF593
Column: Table2.xlsx-Sheet1-gene_id; Table2.xlsx-Sheet1-gene_name

Paper: PMC11754881
